Paper: PMC9030153
Gene lists read by software from the paper's tables and supplementary files (Rummagene). Names were converted to human gene symbols, whatever the organism studied; row order is not kept.

Column: life-12-00562.nxml--Location
Genes (5): MT-ATP6, MT-ND2, MT-ND4, MT-ND5, MT-ND6
